Paper: PMC6733242
Source: Rummagene, which extracts columns of genes from supplementary tables. Genes are given as human symbols even where the study used another organism, and not in the table's order.

Column: peerj-07-7544-s004.csv--mRNA
Caption: 48 downregulated were obtained, which were used for constructing the ceRNA network (Fig. 3; **Supplemental Information 4**)  lncRNA–miRNA–mRNA interaction relationships  Click here for additional data file
Genes (94): ADAMTS5, C1orf21, CDCP1, CELF2, DMD, DUSP1, EDNRB, ELOVL2, EPG5, EPHA2, EPHA4, ESR1, FBN2, FGD6, FGF1, FOXO1, FRMPD4, FYN, GATA6, GDF5, GPR85, HAPLN1, HIPK2, ID1, IL18R1, IL33R, ITGA2, KANK1, KLF5, KLHL29, LGR4, LMO3, MAMDC2, MAP2, MBP, MOB3B, NR3C2, NR4A3, NRG1, NTF3, NUDT11, NYNRIN, OAS3, ONECUT2, PAIP2B, PAPPA, PDE5A, PDGFD, PDK4, PHACTR2, PIK3R1, PLAU, PLXNA2, PLXNA4, PPFIBP2, PRICKLE2, PRKAR2B, PRTG, PTGES, PTPRB, RAB11FIP1, RAB3B, RASSF5, RBM24, RBM47, REPS2, RGS2, RGS7BP, RNF144A, RPS6KA1, SAMD12, SAT1, SCD5, SEL1L3, SESN1, SHROOM3, SLC6A15, SMIM3, SOX5, SRSF12, TENM4, TFEB, TGFBR3, THSD4, TNFRSF11B, TNFRSF21, TOX, TRIM35, TRPC4, WASF3, WNT5A, ZBTB18, ZNF365, ZNF367

Column: peerj-07-7544-s003.csv--mRNA
Caption: selected to construct the lncRNA–mRNA co-expression network, which contained 440 positive connections (Fig. 2; **Supplemental Information 3**)  LncRNA-mRNA co-expression pairs  Click here for additional data file
Genes (279): ABAT, ABCC2, ACKR3, ACSL1, ACSM3, ADAMTS10, ADAMTS12, ADAMTS13, ADH1B, ADHFE1, AEBP1, AHRR, AKR1C2, ALDH2, ALPK2, AMIGO2, AMPH, ANGPTL1, AOPEP, AOX1, APOD, ARHGAP31, ARHGEF28, ARNT2, ARSI, ASTN2, ATP8B1, BMAL2, BST1, BTN2A2, C3orf52, C6orf132, CACNB4, CAP2, CARD10, CAVIN4, CBS, CCDC102B, CCDC69, CD302, CDCP1, CELF2, CEMIP, CFAP70, CHRNB1, CLDN23, CNN1, COL18A1, COL8A2, COXFA4L2, CPM, CRLF1, CSAD, CSPG4, CSRP2, CSTA, CTNNAL1, CTSS, CUTC, CYP19A1, CYSRT1, DAB1, DCHS1, DCLK1, DCLK2, DCXR, DDIT4, DENND3, DIRAS1, DOCK10, DPP4, DSP, DUSP10, EDNRB, EHD4, ELOVL2, EPHA2, EPHB6, EPOP, EPS8L2, ERG, EVA1A, FAM110B, FAM43A, FAP, FBLIM1, FILIP1L, FITM2, FKBP5, FMN1, FMO2, FNDC5, FNDC8, FRMPD4, FRY, G0S2, GALNT15, GALNT5, GDNF, GIPC2, GLIPR1L2, GMPR, GPD1L, GPR68, GPX3, GREB1L, GREM2, GUCY1A2, H2AC6, H2BC5, HOXD1, HR, HTRA3, IFNGR1, IGFLR1, IL16, IL17RE, IL6, INPP4B, IQCJ-SCHIP1, ITGA2, ITPR1, KANK1, KCND2, KCNMA1, KIAA1755, KIFC3, LAMA2, LAYN, LGR4, LIMS2, LIPG, LMO7, LOXL4, LPXN, LRRC17, LRRC32, LY6G5C, LY75-CD302, LYPD1, LZTS3, MAGI1, MAP3K7CL, ME3, MEGF6, MGARP, MGP, MKNK2, MMP1, MOK, MRO, MSX1, MT1G, MT1M, MT1X, MXRA5, MYOZ3, MYPN, NCEH1, NDRG4, NEDD4L, NEFL, NEK7, NFIL3, NHSL2, NID1, NTM, NUAK2, NYNRIN, OAS2, OAS3, OXTR, P2RY11, P3H2, PAIP2B, PAMR1, PCDHB5, PDE1A, PEX11G, PHACTR2, PID1, PIK3C2B, PIK3R1, PKDCC, PKN3, PLAU, PLK2, PNMA2, PODXL, PPP1R13L, PRAG1, PRKG2, PROSER2, PRSS12, PRUNE2, PTER, PTGIR, PTK2B, PTPN22, PTPRB, PTPRF, RAB27B, RAB3B, RASL11A, RASL11B, RASSF4, RBM24, RBM47, RCAN2, REPS2, RFX8, RHOU, RIPOR2, RNF144A, RNF212B, ROR2, RTL9, SAMHD1, SCD5, SCHIP1, SCN7A, SELENOP, SEMA3A, SEMA3D, SEMA7A, SERPINB2, SERPINB7, SESN2, SESN3, SH3RF3, SHROOM3, SLC12A8, SLC17A9, SLC20A2, SLC44A1, SLC4A4, SLC6A15, SLC9A7, SMIM3, SOX5, SPATA6, SPON1, SPTBN5, SRPX, SSH2, STARD10, STING1, SYNJ2, TBC1D16, TBC1D2, TBXA2R, TBXAS1, TENM4, TERT, TGFB3, TGFBR3, TLDC2, TM4SF1, TMEFF2, TMEM171, TMEM51, TMEM59L, TMT1A, TNIP3, TRIM35, TRPC4, TSC22D3, TSPAN2, TSTD3P, TUFT1, UNC5B, WASF3, WNT2B, WWP2, XPNPEP2, ZBED3, ZNF365, ZNF589, ZNF843

Column: peerj-07-7544-s002.xlsx-mRNA-Unnamed_0
Caption: given thresholds, a total of 748 protein-coding genes (360, upregulated; 388, downregulated) (Table 1; **Supplemental Information 2**)  All differentially expressed genes  Click here for additional data file
Genes (743): A2M, ABAT, ABCA3, ABCC2, ABLIM3, ABTB3, ACACB, ACKR3, ACSBG1, ACSL1, ACSM3, ADAM19, ADAMTS10, ADAMTS12, ADAMTS13, ADAMTS14, ADAMTS15, ADAMTS5, ADD2, ADH1B, ADHFE1, ADIPOQ, ADORA1, ADORA2A, ADRA1B, ADRA2A, AEBP1, AGFG2, AGTR1, AHNAK2, AHRR, AJUBA, AKR1C1, AKR1C2, ALDH1L1, ALDH2, ALPK2, AMIGO2, AMPD3, AMPH, ANGPT2, ANGPTL1, ANGPTL4, ANKLE1, ANKRD1, AOC2, AOPEP, AOX1, APLN, APOBEC3B, APOD, APOE, ARHGAP31, ARHGAP6, ARHGEF26, ARHGEF28, ARMC9, ARNT2, ARSI, ASPM, ASPN, ASTN2, ATP6V1B1, ATP8B1, B3GNT5, B3GNT8, BAALC, BCL2L11, BDKRB1, BEND7, BHLHE41, BIRC3, BMAL2, BMF, BMP2, BRIP1, BST1, BTN2A2, BUB1, BUB1B, C10orf143, C11orf87, C16orf46, C1QTNF3, C1orf198, C1orf21, C3orf52, C4B, C6orf132, C7, CA11, CACNA1G, CACNB4, CAP2, CARD10, CAVIN4, CBS, CCDC102B, CCDC183, CCDC69, CCDC9B, CD274, CD302, CDCP1, CDH8, CDK15, CELF2, CEMIP, CES4A, CFAP70, CFD, CH25H, CHI3L1, CHRNB1, CHST2, CHST7, CIB2, CLDN23, CLGN, CLMN, CMKLR1, CNIH3, CNN1, COL13A1, COL15A1, COL18A1, COL5A3, COL8A2, COLEC12, COMP, COXFA4L2, CPED1, CPM, CRISPLD2, CRLF1, CSAD, CSGALNACT1, CSPG4, CSRP2, CSTA, CTH, CTNNAL1, CTSS, CUTC, CXCL8, CYGB, CYLD, CYP19A1, CYS1, CYSRT1, DAB1, DACT1, DACT3, DCHS1, DCLK1, DCLK2, DCXR, DDIT4, DDIT4L, DDR1, DENND3, DEPP1, DGAT2, DIAPH3, DIPK1B, DIRAS1, DIRAS3, DLGAP5, DLX2, DMD, DNAH5, DOCK10, DOCK2, DOCK3, DOK5, DPP4, DRP2, DSG2, DSP, DUSP1, DUSP10, DUSP4, E2F7, EDNRB, EFNA3, EHD4, ELOVL2, ELOVL3, EPG5, EPHA2, EPHA4, EPHB1, EPHB6, EPHX1, EPOP, EPS8L2, EPSTI1, EREG, ERG, ERRFI1, ESR1, ETV1, EVA1A, EVA1C, FAM110B, FAM111B, FAM167A, FAM169A, FAM184B, FAM43A, FAP, FBLIM1, FBN2, FGD6, FGF1, FGF12, FGF5, FGF9, FGFBP3, FGL2, FIGN, FILIP1L, FITM2, FKBP5, FLACC1, FLVCR2, FMN1, FMN2, FMO2, FMOD, FNDC5, FNDC8, FOS, FOXO1, FRAS1, FRK, FRMD3, FRMD5, FRMD6, FRMPD4, FRY, FYN, FZD2, FZD8, G0S2, GALNT15, GALNT16, GALNT5, GAS1, GAS2L3, GATA6, GBP1, GBP4, GCNT2, GCNT4, GCSAM, GDF5, GDNF, GIPC2, GLIPR1L2, GLUL, GMPR, GPD1, GPD1L, GPR146, GPR39, GPR68, GPR85, GPX3, GREB1L, GREM1, GREM2, GRHL1, GRIA1, GSAP, GTF2H2, GUCA1B, GUCY1A2, GXYLT2, H2AC25, H2AC6, H2BC5, H4C8, HAPLN1, HAS1, HDAC9, HECW2, HES1, HIPK2, HIVEP1, HOXD1, HR, HS3ST3B1, HS6ST1, HSD11B1, HSPA2, HSPA4L, HSPB7, HTR1F, HTRA3, ICAM1, ID1, ID4, IFI27, IFIT1, IFIT3, IFNGR1, IGF1, IGF2, IGFLR1, IKBKE, IL16, IL17RC, IL17RD, IL17RE, IL18R1, IL32, IL33R, IL6, INHBA, INKA1, INKA2, INPP4B, INS-IGF2, IQCJ-SCHIP1, IQGAP3, IRAG1, IRAK2, IRF4, ITGA2, ITGA3, ITGB8, ITPKA, ITPR1, JHY, JPH2, KANK1, KCND2, KCNE4, KCNG1, KCNJ15, KCNK15, KCNMA1, KCNQ3, KCNQ5, KCTD16, KIAA1549L, KIAA1755, KIF20A, KIF23, KIF4A, KIFC3, KIRREL3, KLF15, KLF2, KLF5, KLHL29, KY, LAMA2, LAYN, LDLRAD3, LGR4, LHX9, LIAS, LIFR, LIMS2, LIPG, LMO3, LMO7, LOXL4, LPXN, LRRC17, LRRC2, LRRC32, LY6G5C, LY75, LY75-CD302, LYPD1, LYPD6, LZTS3, MAGI1, MAMDC2, MAMSTR, MAOA, MAP2, MAP3K7CL, MAPK13, MAPK8IP1, MARCKSL1, MBP, ME3, MEGF6, MEST, MGARP, MGP, MICAL2, MICB, MKI67, MKNK2, MMD, MMP1, MMP17, MOB3B, MOK, MRO, MSC, MSX1, MT1A, MT1E, MT1G, MT1M, MT1X, MT2A, MUC20, MXRA5, MYBL1, MYBL2, MYC, MYCBPAP, MYEF2, MYO16, MYOM2, MYORG, MYOZ3, MYPN, NCEH1, NDRG4, NEDD4L, NEFL, NEFM, NEK7, NFIL3, NFKBIE, NHSL2, NID1, NOCT, NOG, NOXO1, NPR1, NR3C2, NR4A2, NR4A3, NR6A1, NRCAM, NRG1, NRIP2, NRROS, NTF3, NTM, NUAK1, NUAK2, NUDT11, NUF2, NYNRIN, OAS2, OAS3, ONECUT2, OPN1SW, OTULINL, OXTR, P2RY11, P3H2, PAIP2B, PAMR1, PAPPA, PAQR5, PARM1, PATJ, PC, PCDH9, PCDHB5, PCED1B, PCSK1, PDE1A, PDE3B, PDE4B, PDE4D, PDE5A, PDGFC, PDGFD, PDK4, PER1, PER3, PEX11G, PEX5L, PF4, PGAM2, PHACTR2, PID1, PIK3C2B, PIK3IP1, PIK3R1, PITPNC1, PKDCC, PKIB, PKN3, PKNOX2, PLAU, PLCB4, PLEKHG5, PLIN1, PLIN4, PLK2, PLK4, PLXNA2, PLXNA4, PLXNC1, PNMA2, PODXL, PPFIA4, PPFIBP2, PPM1H, PPP1R13L, PRAG1, PRELID2, PRG4, PRICKLE2, PRKAR2B, PRKG2, PROSER2, PRSS12, PRTG, PRUNE2, PSG4, PSG5, PSTPIP2, PTER, PTGER4, PTGES, PTGIR, PTGS1, PTK2B, PTPN22, PTPRB, PTPRE, PTPRF, PTPRG, PTPRH, PTPRU, PVRIG, RAB11FIP1, RAB20, RAB27B, RAB3B, RAB40A, RASD1, RASL11A, RASL11B, RASSF3, RASSF4, RASSF5, RBM24, RBM47, RCAN2, RELB, REPS2, RERG, REV3L, RFX8, RGCC, RGL3, RGMB, RGN, RGS14, RGS2, RGS3, RGS4, RGS7BP, RHOBTB1, RHOU, RIN3, RIPOR2, RNF144A, RNF144B, RNF212B, ROR2, RP1, RPS6KA1, RSPO3, RTKN2, RTL9, RTN4RL1, S1PR3, SAMD12, SAMHD1, SAT1, SCD5, SCG2, SCG5, SCHIP1, SCN7A, SCUBE3, SDC1, SEL1L3, SELENOP, SEMA3A, SEMA3D, SEMA7A, SERAC1, SERPINA3, SERPINB2, SERPINB7, SESN1, SESN2, SESN3, SEZ6L2, SFRP1, SGIP1, SH3RF3, SHANK1, SHISAL1, SHROOM3, SIX2, SLC12A8, SLC17A9, SLC19A2, SLC19A3, SLC20A2, SLC25A21, SLC26A4, SLC26A6, SLC37A2, SLC44A1, SLC45A1, SLC4A4, SLC6A15, SLC6A9, SLC7A14, SLC7A8, SLC9A7, SLFN13, SMAGP, SMIM3, SMOC1, SMOX, SNAI2, SOCS1, SORBS1, SORBS2, SORT1, SOX5, SOX7, SPATA6, SPC24, SPINT2, SPOCD1, SPON1, SPRED3, SPTBN5, SRPX, SRSF12, SSH2, SSTR1, ST6GALNAC3, STAC3, STARD10, STARD9, STAT4, STING1, STK32B, SURF2, SYBU, SYCE2, SYNJ2, TAF4B, TBC1D16, TBC1D2, TBXA2R, TBXAS1, TCF7, TEK, TENM4, TERT, TFEB, TGFB3, TGFBR3, THSD4, TLDC2, TLN2, TM4SF1, TMCC2, TMEFF2, TMEM100, TMEM130, TMEM132B, TMEM171, TMEM225B, TMEM26, TMEM51, TMEM59L, TMEM64, TMT1A, TMTC1, TNFRSF11B, TNFRSF21, TNFSF9, TNIP3, TNS3, TOR4A, TOX, TPD52L1, TPRG1, TRAK1, TRIM14, TRIM35, TRIM46, TRIM59, TRIM6, TRIM66, TRNP1, TRPC4, TSC22D3, TSPAN2, TSSK6, TSTD3P, TTPAL, TTYH2, TUFT1, UACA, UCN, UGCG, UHRF1, UNC5B, VCAM1, VDR, VNN1, WASF3, WNT2B, WNT5A, WWP2, XPNPEP2, ZBED3, ZBTB16, ZBTB18, ZNF221, ZNF365, ZNF367, ZNF460, ZNF589, ZNF610, ZNF843, ZSCAN31, ZSWIM4
